Gene lists read by software from the paper's tables and supplementary files (Rummagene). Names were converted to human gene symbols, whatever the organism studied; row order is not kept.

Genes (15): ACOT7, ATF2, ATF3, ATF4, ATF6, BATF, CEBPA, CEBPG, CREB1, CREB3L1, FOS, JUN, NFE2, NFIL3, XBP1
Column: 1471-2164-7-107-S2.xls-p9runA10000-Types_of_observed_inter-family_interactions; 1471-2164-7-107-S2.xls-p13runA10000-Types_of_observed_inter-family_interactions; 1471-2164-7-107-S2.xls-p15runA10000-ATF2; 1471-2164-7-107-S2.xls-p16runA10000-ATF2; 1471-2164-7-107-S2.xls-p23runA10000-ATF4
Caption: observed in the data (11 or fewer families forming C-X dimer types) (see also **Additional file 2**)  Additional File 2This file contains the simulations of shuffling several conserved positions (9, 13, 15, 16, 19, 23) in the Basic Region of bZIP proteins, 10,000 times, while retaining the structure of the bZIP dimerization network  Click here for file

Genes (9): ATF3, ATF4, BATF, CREB3L1, FOS, JUN, NFE2, NFIL3, XBP1
Column: 1471-2164-7-107-S2.xls-p9runA10000-Unnamed_2; 1471-2164-7-107-S2.xls-p13runA10000-Unnamed_2; 1471-2164-7-107-S2.xls-p19runA10000-Unnamed_2; 1471-2164-7-107-S2.xls-p23runA10000-C_EBP

Genes (8): ATF4, BATF, CREB3L1, FOS, JUN, NFE2, NFIL3, XBP1
Column: 1471-2164-7-107-S2.xls-p15runA10000-ATF3; 1471-2164-7-107-S2.xls-p16runA10000-ATF3

Genes (12): ACOT7, ATF2, ATF3, ATF4, ATF6, BATF, CREB1, CREB3L1, FOS, JUN, NFE2, NFIL3
Column: 1471-2164-7-107-S2.xls-p19runA10000-Types_of_observed_inter-family_interactions

Paper: PMC1479340
